Source: Rummagene, which extracts columns of genes from supplementary tables. Genes are given as human symbols even where the study used another organism, and not in the table's order.

Genes (1955): LARP6 RPS18 RAB11FIP4 RPS27A IGF1 FAT1 KNOP1 CCNL1 ALKBH7 CAPN2 UAP1 PHF3 NACA VWA1 IER5 PLAUR FYN NR2F2 RAB22A WWP2 KIAA1217 FOXC2 ODC1 PLEKHA5 UBE2D3 SERF2 YY1 TIPARP RPF2 HMCN1 CILP THBD CEBPB SPAG9 NUDT1 MACF1 CGREF1 AXL HEXA CYBA SPP1 ANXA7 SELENOK C5orf24 CTHRC1 NT5E C1S BMPR2 IGFBP5 TRIB1 EGR1 ELOC DNAJB9 MRGPRF LMO4 MTMR2 PFN1 RHOD PSME2 MYH9 PSMD8 GNAI2 RNF145 AKR1B1 CAMK2N1 EEA1 TNFSF9 SLC16A3 RCN3 PRXL2C MYL12A SAV1 ABI1 S100A13 CDKN2B GXYLT2 CD276 NCK2 SRFBP1 COL12A1 ST13 DDX5 PSMB1 GABARAP SORBS3 KLHL21 NDUFB1 NUFIP2 CCT4 PGK1 NR4A3 GLIPR1 MMP14 BDKRB1 PTGS2 MGLL TSC22D1 NFKB2 FOXC1 IER2 EEF1E1 CYSTM1 CLEC3A CFL1 P3H1 ABI3BP ARHGAP29 CALD1 GJA4 ADAMTS2 ESAM BYSL EIF5A SLC41A2 SOCS3 BAX WDR1 MXRA5 SRP14 C5orf15 KIF1B CCT6A HSPD1 TNFAIP6 CTSD EPRS1 EIF3G SLIT3 DDX3X KLF4 JAG1 TUBB2B RRBP1 CACYBP PTMS ANXA6 GADD45G PPFIBP1 DSEL XYLT1 S100A6 HERPUD1 SMAD1 PLPP3 TUBA1B TUBA1C ZFYVE16 B3GNT7 SYNE1 ARHGAP1 ROCK1 ILF2 RNASET2 CRTC3 NT5DC2 RRAS2 HMGN2 CHADL AHSA1 RHEB FST ENPP2 SRGAP1 FRMD4B GSTK1 PAWR QSOX1 B2M ASPH OAZ2 CLTB MTUS1 TMEM38B STIP1 SLC25A6 FHL1 ST3GAL1 AFF4 MINPP1 NET1 DUSP1 SERPINB8 PPP1R14A GAPDH RBMS3 HLA-A ROCK2 ACSL4 MYH11 CKB TIMP2 LAMA4 YWHAG TPM2 LDHA MAP1A CDKN1A MT1X CALM1 ARID1A WWTR1 CD55 UNC5B GRWD1 GOLM1 MEF2C INHBA KIF5B ITGA5 LRRC59 MT1G ACOT7 FOSL2 TIAM2 ANTXR2 CHN1 ANXA5 PDLIM1 BRI3 C2 RPL3 APOL6 RNF152 GAN MYOF RPL13A FKBP5 HNRNPM CA9 ZNF394 EDIL3 SMYD3 ACTR3 KCNMA1 CAMTA1 RPL7L1 ADAMTS4 BZW1 CDC42EP4 APLP2 LAMB1 RABGGTB FBXO32 TPGS1 ANPEP GUSB CTNNAL1 HNRNPH1 POLR2L RBM8A DIPK2A COX7A1 TPI1 RPL7A NSA2 SUB1 GPATCH4 CNIH1 COL9A3 GSN RPL38 COL5A1 CST3 IRX5 CLU TUBB2A SEPTIN7 DKK3 ASAP2 SSPN SPON2 MYDGF SLC4A7 WARS1 C1orf21 HSPA9 SPATS2L FOXO3 PTPN13 MAPRE2 NCOR1 RRP15 COL3A1 GLA NAA50 TRA2B GPX7 KHDRBS3 RPS11 SLC25A33 HIVEP2 FAU PNO1 CPE SMURF2 DMKN CLEC2B ATP1B1 LOXL1 HSPA5 LRRFIP1 ACTA2 ADGRA2 TRIM28 TRPS1 SNX2 CA5B ADAM9 TCEAL9 COL18A1 PMP22 FNDC1 RPS6KA3 HSPA2 AP2B1 DDIT3 EMILIN1 UBE2L6 TPR ARPC3 SOCS2 CD59 KAT6A GSPT1 CHSY1 NIP7 TXNL4A RPL31 JUNB CREB5 SSTR2 LASP1 ALPL COL1A1 TRPV4 HMGN1 CFD RALA ZFHX4 PDE4DIP KLF6 MT-CYB S100A16 CHST2 HES4 PFKP TBCB PPP1R12A COBLL1 MAST4 CD81 TAGLN ACAN LMNA NOLC1 UBB CCN2 GATAD2A CYTH3 MFGE8 SMAD7 RGS16 PPA1 ERRFI1 OTUD4 TIMM13 MPRIP TLE4 MAZ PUF60 RAB5C ADAMTS12 CDKN1B EBF1 BCL2A1 TPST2 LAMP1 TAF9 PITPNC1 YBX3 BCAM IGFBP3 PAG1 BEX3 LAMC1 BAG3 NDRG2 HIGD2A ATP2B4 DNAJA2 ITGB1BP1 BACE2 CDKN1C CRABP2 BST2 EFEMP1 SRSF5 C12orf75 COL9A2 CD248 HNRNPA3 CBX5 JMJD1C ADIRF MT-ND2 MT-CO2 MRPL47 RPL27 LIF SPRY2 SERPINI1 DIMT1 HNRNPC ARL6IP5 LGALS3BP SP110 CTBP2 MXRA8 SPINT2 GNPNAT1 TMEM176B MYL12B TAMALIN CFH AOC2 KCNE4 SMARCD3 ZNF580 ATP5F1B EIF1 CAP1 CMSS1 LUC7L LDHB RNF19A RARRES2 STRAP SNRPN CHAD EIF2S1 FOXP1 RPL22L1 P3H2 CHMP1B S100A3 FAM162A CCDC102B NTN4 RSBN1L C1QL1 ANKRD28 AP2M1 GLIS3 BABAM2 RTN4 CSGALNACT1 HNRNPH3 AP2A2 SHC4 PDE4B COL5A2 ARHGAP10 RHOQ KIF9 ANXA2 ARHGEF7 APOE ZFAND2A ITGA10 GLDN CNKSR3 DDIT4 RSF1 ANTXR1 DOK1 DGKI ITGA11 FZD8 ABCE1 PITPNB SNRPD1 SLCO3A1 VGLL3 CTSZ ASXL1 BTG3 CHCHD10 PPP2CA RUNX2 CD99 RPL6 SFRP4 SDCBP C1QTNF1 RPS27L CRLF1 NFKB1 ZNF331 WSB2 RPL23 TNFAIP8 ICAM1 RSL24D1 ISM1 ITM2C PGAM1 DDX21 CD83 TRIM47 ISCU SNRK CRIP2 PID1 WSB1 ENO1 C1QBP MT-ND4 MAFB RPL22 USP12 CCND2 PPP1R14C PPP1CA MEDAG BSG CXCL8 TRIP6 PLEKHO1 SNRPA1 BICC1 SCIN NAMPT ARL4C TTYH3 MMP3 MATN4 LPP SERPINH1 PTP4A3 NPM1 RSRP1 ACTN4 ATP2A2 MT-ND1 PSMC4 RNH1 VEGFC SMOC1 MARCKS SLC38A2 DGKH WASL SPOCK1 HEY1 LPL GPNMB ZNF24 KDM6B RGS3 PWWP2A PXDN IER3 RPL32 COX7A2 ZFAND5 RB1CC1 HEBP2 SNRPB PKIG YBX1 DDX18 PTGES3 NDUFAF4 ARPC5L RASAL2 DCBLD2 KITLG NICOL1 CAPNS1 PRRX1 SEPTIN9 PDIA3 EIF4A2 WASF2 HTRA1 TNFRSF12A NID2 IGFBP4 CYGB NANS TPM4 PLTP PSME1 S100B PPIC RPL14 PSMB9 B3GNT2 HSPG2 INTS6 MSMO1 PTMA CADM1 NOTCH3 LRRC17 CD44 MMP11 JUN NOP16 CD63 EML4 BIRC2 SLC3A2 TMED2 SLPI F13A1 MIA PRRC2C RHOA ABL2 POMP FAP GOLGB1 CCT2 NPC1 STARD13 FAM114A1 HNRNPU PLEKHH3 ZYX CTSC NOTCH1 IL1R1 MGST1 KLF9 PLIN3 NIBAN2 PDE3A MBP TFPI2 HDGFL3 SHC1 FUCA2 RPL24 RPS10 NKX3-1 GPBP1 PHPT1 CD47 IL6 IFIT3 COL1A2 ATP6AP2 EZR SH3PXD2B EBNA1BP2 MRTO4 PAPSS2 CXCL3 TGFBR2 SERPINF1 PHLDA2 COMMD6 ATF3 LMCD1 MYO1B THBS3 TXN SAT1 FGFBP2 RLF JAM3 MDK NRP1 ACTB PLK3 CREB3L1 FTH1 TNS1 RPL10A ADAMTS5 DCUN1D5 EPHX1 ATP6V0D1 DDAH2 COLEC12 PLXND1 POSTN LRPAP1 TSPO ID4 PLAAT4 SOD1 MED13 MAGED2 CLCF1 USP36 CRIM1 CTSK CAPS SYNJ2 TWIST1 SESN3 TCEAL2 RPL26 AGO2 ITIH5 AP1S2 GBP1 ITGA1 GPCPD1 S100A4 GAS1 SH3RF1 PEA15 PSMD6 LIFR MIDN RPS26 ATP6V0B PLAAT3 REST RAB8B TMEM204 TMED10 COX6A1 GPX3 KDELR1 PTPN1 PDPN MT-ATP6 AHR RIN2 C3orf52 GABARAPL2 CD70 NGEF RPS24 HRH1 MANF TMEM59 COL4A1 SCX DNAJB1 METAP2 TMOD3 TMEM119 MRPL14 TPM1 ID2 OSTC CLIC3 CCND1 TFAM TMED9 PRKG1 CMTM3 GMFG VDAC1 HMGXB3 MFAP2 CREBRF SOX5 CREG1 ARHGDIB TPP1 SEC61G SCML1 LGALS3 NIFK NRARP SUSD2 FSTL1 ZNF593 MDM4 SELENOP HOPX PTRH2 BMP1 TYMP CDC42EP3 EIF4E RPS21 SEC61B PPP1R14B HMGB1 UPP1 NFAT5 COL6A1 IGFBP7 CAVIN3 PA2G4 EIF3A MT-ND3 TRAPPC1 HSPA1B FXR1 CLMN PHF20L1 PIK3R1 ADRB2 ATP6V1D CNMD STK17B EIF5 ATP5F1D PPDPF DOK5 HIVEP3 ABRACL DRAP1 FAM107B MME SNORC GNAI1 TNS2 TSC22D3 IFITM1 GTPBP4 WDR43 UGP2 HIP1 APEX1 LTBP1 HSP90AB1 CCN6 OS9 ACTN1 TOPORS ARF1 SH3BP5 SLC7A2 CCPG1 ADISSP SDC2 CNN2 CLEC3B SNX3 KCNJ8 RASL11A RHOB SLC30A1 JAK1 CRISPLD2 C11orf96 ID3 OLFML3 SULF2 ARHGAP24 EFHD1 VSIR SLC44A2 TBC1D1 SLC7A5 BRD4 LUZP1 SMOX OAZ1 PLXDC2 NPTN PLEC ASAP1 PDCD5 PEAK1 PAX1 CCDC3 TPM3 EIF1AX DUSP10 COL2A1 OAF SCARB2 PLIN2 DUSP14 RORA SLC9D1 OMD VMP1 RPS7 PTEN PHGDH RPS15A PTPRD BDH2 RPS15 HTRA3 HMGA1 DYRK3 HS3ST1 RRAS BLOC1S1 SRPX RUBCNL TGIF1 ANXA4 ARPC2 GLUL PLAC9 SCARF2 TSPAN3 PNP GEM ARRDC2 ARID5A ANKRD12 COL11A2 DDX46 CDC37L1 PTH1R DDX39B PGM1 SPHK1 TTC9 CAPZB TRIM22 PRNP AKR1C1 HLA-F SMC4 SQSTM1 ADM GLRX5 CD151 AK1 LOXL2 HIGD1B UBE2D1 AKR1C2 KCNN4 FAM241A RPL18A ANKRD10 ARPC1A CIB1 CD9 NPC2 SRSF7 FBLN7 RNF13 MARCKSL1 SDF4 EML1 NOP58 SERINC5 MSMP UBE2N VDAC2 RBP4 KRT10 ELL2 TOMM7 UFM1 GNB2 AEBP1 FKBP4 RPL34 LIMCH1 FKBP10 KANK2 SELENOW CALU YIF1A DHRS3 CLTA ANKH CHD1 COLGALT2 FIRRM MAT2A EVA1A YIPF5 SEPTIN4 PHLDA1 ANXA11 EMP1 CCDC80 LGALS1 PDGFRB GPX4 HLA-DRB1 PRRX2 CDC42EP5 CDK12 PRPF40A PGM3 ZFP36L1 VAT1 CLIC4 ANGPTL4 NNMT THBS1 ZEB2 HNRNPF PSMC1 G3BP1 IL11 EPHA3 ZNF217 SLC40A1 ADPRHL1 AP2S1 RNF114 DUSP5 EIF4A3 ANKRD35 SMAP2 RSRC2 RAB31 SRPX2 RCAN2 SH3KBP1 CDH13 TREM1 HSPA8 TAGLN2 S100A1 ANXA1 SERPINA5 TUBB6 ABHD12 PPP2R1A PIGT H4C3 RPS27 BIRC3 CDH19 TUBB4B P4HA2 SRRM1 DNAJA4 PLEKHH2 PPP1R10 BGN TMEM70 PODNL1 SET HSPH1 FMOD TMEM45A FUS MDH2 TRIB2 RYBP MMP13 FGF2 VIM EMP3 PNPLA8 CP TAX1BP3 GUCY1B1 FLNC GADD45B SYF2 UBA2 PDLIM5 MAP3K20 HLA-B PLSCR1 CD68 TGFBI LAPTM4B KLF2 TGFB1I1 ATP5MC2 LOXL3 IER5L TXNRD1 METRN FABP3 TOP1 ENAH PLS3 EMP2 ATP6V1G1 COX4I1 CXCL12 ISYNA1 TNXB COL15A1 DYNLT1 ZNF503 TCF4 DCAF13 TJP1 EFEMP2 NOP56 TP53I11 FBN1 CD14 RSL1D1 MSRB3 RHOC EGR3 CTSL OSR2 ADD3 CDO1 TNFRSF11B PURA TNFRSF10B SERPINE2 ABCC9 STAT3 METRNL TXNL1 NUDT4 RRAD MYLK RAB7A TSPAN2 GJC1 ACKR3 PDE1A ITGB1 CD74 EIF3J RPL35 NTAN1 LGMN TIMP1 ENPP1 TNFAIP2 SCRG1 SLC25A5 BAG2 GCH1 SULF1 MAGOH ELOVL5 PAK1IP1 EIF3M PIM3 KDELR3 MYLIP SGIP1 RPL27A SH3BGRL3 SLC2A3 HM13 SPEN ING1 FGFR2 CKAP4 ZBTB20 SCARA3 RPLP2 COL11A1 DNAJB6 PSMD14 PGAM2 NME3 COL4A2 HRCT1 BTF3 LUM COTL1 AHNAK CHIC2 SMIM14 SLBP AQP1 DIXDC1 ARL4A RPL11 B3GNT5 PCOLCE BNIP3L MRPL32 PMAIP1 TNFAIP3 SYNE2 PTPRE PRDX5 CBR3 MMP19 TUBA1A ITGA7 LAMP2 CAV2 MT-CO3 NFIA SASH1 VCAM1 DKC1 EPS8 PARVA DNER HOOK3 UTP6 IFI16 CHORDC1 FRZB CDON CBX3 HSPA1A RPL8 DIO2 RABGAP1 ARHGEF17 EIF2S3 USPL1 UGCG CSPG4 FGFR1 HSPE1 ANGPT2 ITM2B ATRX MT1A RBPMS GLIPR2 DUSP6 IRF2BP2 RABAC1 MCAM ARPC1B BHLHE41 RAB21 SERTAD4 FTL ATRAID SLIT2 RIPK2 LIMS1 MT1M ENG GLT8D2 AFF3 VCAN SLC1A3 VCL BRD2 SLC29A1 BMP2 STOM BTG2 LY6E HSD3B7 EPAS1 STK38L CPXM1 TENT5A RPL9 RAB32 UGDH IGFBP6 CIRBP ITGAV MCL1 STEAP4 DUSP23 FHL3 COL5A3 NBEAL1 ETS1 EEF1B2 RAP1B NFKBIB MAP1B YWHAB HNRNPR MAOB MAP1LC3A MATN2 TMSB10 MYC PDIA6 SERPINE1 GALNT15 ADCY3 SNRPG RFTN1 HSDL2 LY96 HSPB1 PGF CBX4 HMOX1 ADRM1 CD320 GLRX IFI27 GSTP1 GYPC PKM GDF11 HMGA2 YPEL2 KCTD12 PRG4 SLC12A2 DYNC1H1 RPL5 TGM2 DPYSL3 PROCR CERCAM PDLIM3 ID1 HSP90AA1 GALNT18 MAP2K3 RPS5 CSRP1 IFRD1 MARK3 FXYD6 UQCR10 MYADM SLC38A1 OLFML2B FEZ1 SOD3 HAPLN1 PERP SMS ADAMTS1 NRIP1 DAAM2 MED13L EPC1 SELENOM EHD1 ATP2B1 UTP3 PLOD3 SRRM2 SIVA1 PDE8A COPZ2 HLA-E EPS8L2 CRIP1 HNRNPA2B1 ATP6V1B2 CBLB MRPL18 ARHGEF12 RCN1 MT1F TMSB4X SMARCA5 NASP PLP2 CCN1 ISLR HSPA4 TMEM50A ZFP36L2 SEC14L1 LITAF CITED2 MAP4 NUCB1 SOD2 YWHAQ ISG15 TPPP3 PDLIM7 GALNT1 COMP HSP90B1 ITM2A ABCA1 SON PPT1 CEBPD FDPS NXPH4 PALLD DLC1 PGM2L1 TCP1 RPN2 PRDX2 ILK ANKRD11 EIF4A1 GPSM1 CBX1 NUCKS1 INAFM1 GPRC5C SELENOS REL ECRG4 NEXN FGF7 ANGPT1 DSTN GPM6B NR3C1 FJX1 SH3BGRL NREP ADGRG2 PLXDC1 ZFYVE21 EEF1D RNPS1 FSTL3 MAFG LACTB APOLD1 FBXO2 KMT2A ZNF22 HNMT TCEAL4 ATP6V1A LTBP4 CHRD PMEPA1 PLD3 SFPQ CSNK1E HEXIM1 ECE1 SH3PXD2A AGT STK17A MAFF SLC35E4 CXCL2 IL32 CTSB PPP1R3C IFI6 IL6ST SAT2 IPO7 FOSB EPDR1 MYCBP2 CHAC1 PTGDS DAB2 COL8A1 ATRNL1 ANGPTL5 EIF3L CTSA RND3 CST6 GNS FILIP1L THAP2 CCDC59 DPT CCN5 SPARC PDGFRA DLX5 TBL1XR1 FRMD4A LTBP2 MRC2 ARPC5 PDLIM2 DST P4HA1 LBH ATP1B3 MDFI BATF3 SLC39A14 GUCY1A1 THBS2 UQCRH CCT5 FN1 PTN RHOBTB3 FILIP1 OGN GFPT2 ARHGAP42 PSMB8 ETF1 BAZ1A HLA-C SRM SNX6 SNAI1 NDUFS8 A2M EIF4B SLC25A37 DCN CRTAC1 MFSD2A SMOC2 NDUFC1 SEPTIN11 SDC4 ATP5F1E ITGBL1 EDNRA TAF1D WIPF1 SUMO2 ZBTB38 RETREG1 THY1 SRGN NECTIN2 ITGB8 HNRNPUL1 CILP2 ZC3HAV1 FHL2 SQLE CAV1 BCAT1 LOX MPHOSPH8 HNRNPA1 PRDX4 KLF10 VAMP2 P4HA3 EIF3H NFATC2 ATP5MC3 RPL18 RPL37A PIM1 DNAJB4 CAVIN1 CCL20 TSC22D2 PON2 DPP7 CTSF S100A11 CYCS TOMM40 PABPC1 LRRC8C ISG20 PCDH18 PYCR1 COMMD7 MELTF H2AX AKIRIN2 AKAP12 PTX3 TAX1BP1 HES1 ZNF106 SERPINA1 KDSR DSP BLOC1S2 MTHFD2 FXYD1 RPL29 IFITM3 TUBB KMT2E MYL9 SMIM3 ELF1 RPS3A RBM25 CHI3L1 PDLIM4 FADS3 EIF1B RPS14 CHPF C1orf54 CSNK1A1 ATP6V0E1 NES SNRPE GPR176 GRN IBSP MT-ND4L PARP14 FXYD5 CHI3L2 CDK2AP1 TMEM123 GAS6 RCN2 STMP1 VAMP5 C1R VGLL4 COL14A1 PRP4K UBL3 TRAF3IP2 SOX4 ASH1L NUCB2 LGALSL CLEC11A JUND MT1E ODF2L PHF14 TPD52 SH3GLB1 NFIL3 HSPA6 DEFB1 RELB GTF2I PALMD ENC1 NMB PPP1R15A NTRK2 ADGRE5 SPTLC3 PRELP TPBG TCTN1 EPB41L2 IFITM2 DEDD2 PDE5A TMED4 PLAU MAP3K8 CEBPG FOSL1 ZPR1 FLNA C12orf57 NFKBIA GADD45A TFPI SGCE TXNIP ASNS OLFML2A PTK2 GOLT1B CPM GOLGA4 TARS1 P4HB ITGB5 POLR1F NKX3-2 GPX8 IFNGR2 TINAGL1 TIMP3 MAF PPP2CB LGI4 RASGRP2 EGFLAM DNAJA1 NAP1L1 IRF1 COL6A3 APP GCLM SPTBN1 SH3BP4 TMEM208 ASPN GNL2 TM4SF1 EIF3B DTD1 TACC1 UQCRQ SERTAD2 KIAA0040 NRN1 SORBS2 COL6A2 MGST3 RPS29 CCT3 RBM39 MYL6 CCL26 RPS16 GSTO1 EIF3K ARF5 PHB2 TRA2A NR4A1 LRP1 LBR CARD19 CNN3 CCL2 RGCC RPS4Y1 SSR4 PLOD2 ACTR2 ANGPTL2 CREM FAM13A KDELR2 YWHAE LEPR LMO7 LHFPL6 MAP4K4 ADAM12 BTG1 CLIC1 LEPROT ZFHX3 CDV3 RPS25 CYP1B1 SERPING1 BID RPS8 FBLN1 UBXN1 FOS RPS19 PDK4 CITED4 RCAN1 MAP1LC3B PPP1CB MYH10 S100A10 WTAP MDFIC MRPL17 XBP1 ENPEP SGCD RARRES1 BASP1 ENSA TMEM43 BOD1L1 NOVA1 ARID5B ABCF1 DNTTIP2 S100A2 NMD3 TALDO1 EXT1 NUCLEOLIN FGFRL1 RPS9 PAFAH1B1 HSBP1 COXFA4L2 SLC14A1 PRDX1 HRAS CHST3 MT-CO1 MSN TSPYL2 NFKBIZ SLC7A8 SLC26A2 RSPO2 CMPK1 VASP BNIP3 PLEKHA1 GNG11 BRIX1 SOX9 TIMP4 MGP COXFA4 SATB2 MMP9 YWHAH PRSS23 FAM43A FRMD6 ECM1 CA12 ARL6IP1 ZFP36 TMT1A SPARCL1 TGFB1 IVNS1ABP CUTA PPIB RPS3 HOMER3 NBL1 PSMA3 ATOX1 VEGFB PSAP C1QTNF3 PAPSS1 SLC7A11 LMAN1 ARMCX3 PPIA CRY1 RNF149 CLMP COX4I2 GPRC5A SEMA3C ACTG1 GPC1 NRIP3 RASD1 CSRP2 FABP5 KAZN PLK2 MEGF6 NID1 IRX3 TP53BP2 TLN1 RAN CDH2 TKT NINJ1 HNRNPA0 FBL STMN1 ARID4B EIF3F ARIH1 CCDC71L CAPG KIRREL1 RPL23A TBX2 PSD3 SERTAD1 TMED5 BBLN LRRC32 HSPB2 RERG S1PR3 UBE2H SYNPO RPS2 GLTP GREM1 GJA1 H1-10 NOP53 NFE2L2 MCRIP1 MYO10 SLC20A1 HSPB8 TMEM258 CDH11 SLC2A1 LTBP3 PFDN2 RPL35A WDFY2 UQCR11 UBC PTGER2 CSF1 PTHLH AKAP13 GGT5 RSU1 KPNA2 CLK1 NRP2 FNIP2 NR4A2 ZNF281 ACLY CRYAB PDGFA SMARCC1 BCL6 RGS5 BEX4 HIPK2 BAG1 TSPAN9 CYB5R3 PER1 SORT1 SARAF CASP4 COX7B REXO2 FUBP1 FCGRT PTPRG HNRNPAB RAP2A RACK1 NIBAN1 TIFA MT-ND5 HIPK1 B4GALT1 PDGFRL LIMA1 RAC1 CDC42SE1 PNRC1 BAALC ARC UTRN EHD2 RBBP6 EVI2A COL16A1 PSMD12 FBLIM1 PNRC2 ZNF703 GNL3 ARGLU1 MMP2 CDC42EP1 LRRC15 SIRT1 BAMBI PRKAR1A PLA2G2A PAK2 PCOLCE2 GLMP CHID1 VKORC1 CEMIP EPN2 MT2A ANK3 TLE1 MYO6 UACA MAMDC2 ADH5 INPP4B ADGRF5
Column: mmc6.xlsx-AF_and_progenitors_markers-gene
Caption: MCAM+ progenitor. A total of 2965 DEGs were found among the seven AF subclusters (**Table S5**)  Table S5. Related to 2965 differentially expressed genes that identified the seven annulus fibrosus subclusters, related to Figure 4

Genes (2355): ADAMTS2 CTSK SOCS3 PMAIP1 ARL4C MICOS10 PAXX TUBA1A TRIL SOD2 CANX RRBP1 ELAVL1 RPL31 RCN3 TMEM18 C21orf58 IL32 SAC3D1 SALL3 HMGN3 OST4 PSAP THBS3 APEX1 GBP1 HCFC1R1 GAS2L3 UBC SETD5 FXR1 UQCR11 GPATCH2L RETREG1 RPL26 RAB3B RPS20 RPS3A NEDD8 AKAP13 RPL30 AAK1 TUBB6 SERPINB8 PPP1R12A BEND6 BAX TMEM109 H1-5 ANTXR2 TRIM8 CKS2 PCYOX1 SERTAD2 ATAD5 RPL39 NUDCD2 TSPAN5 AKR7A2 ETF1 HNRNPA2B1 CENPC KLC1 ATP2B1 NAA50 MTHFD2 ATP5PF HPCAL1 APP CYBA PTGER2 SLC25A5 TNC RFC1 PFN1 ILK FAP EPS8L2 KPNA2 PLAUR FBXO5 USP8 DYNLRB1 FBXO2 CEP55 STIP1 LGALSL DBI HAGH CAPNS1 VMP1 GNG5 NDUFB2 TGFB1I1 RAD23A FAM111B CALU HSPA1B IFNGR2 GNAI1 SIVA1 YWHAQ PSMB8 H2AC20 CNMD EIF1AX NDUFB7 EIF2S3 TRIM28 UBL5 TUBB RSRC2 REEP3 CIP2A EHD3 H4C3 NDUFA3 PIM3 TSPAN4 RPS15 VAMP8 SGCB TSPO LYST STOM IDI1 SLC35F5 EDIL3 SF3B6 MBNL1 COXFA4L2 CSPG4 TAGLN2 CISD2 ANKRD11 IL11 HSPA1A ACAT2 GRHPR LDHA GNG2 ERP29 NKX3-1 CYBRD1 PRPF40A COX6C SRSF7 DGKI VAMP5 GTPBP4 KDM6B CCT2 DDX17 RDX CEP57 HIGD2A ZFAND5 MT-ATP6 SLC25A37 PHPT1 SH3GLB2 RNH1 DRAP1 FN1 NAV2 MXRA5 DNMT1 TPI1 CIT UQCRC1 MCC MT2A CCDC167 PLOD3 SLC5A3 UBALD2 CMTM3 MT1X CAPRIN1 KMT2E ODC1 UPF2 HPF1 MRPL57 CTSL CCNB1 SKA3 PLOD1 ATP5MC3 RAB5C SET FKBP3 S100A10 PLK2 FAF2 MDM4 PNP PLOD2 EBP SGO2 PRDX3 RAD21 TUSC3 SLC9D1 ACOT7 PPP1R15A RRAS SCD COX7B SRRM1 PIN4 TGFBR2 ABRACL H2AC6 RBPMS ARC COL5A2 NEDD4L AAMDC CHAF1A SNRPG STAT3 CDYL BTBD6 DBN1 IL6ST UGP2 MSMP IFI27L1 BOLA3 EMC9 PCOLCE NME4 UBE2M PRIM1 MT-CO3 RPA3 CAP1 DYNLT1 CMTM6 PPP2R1A TIMP2 SPAG5 TRPS1 SMPD1 WASF2 NCAPG SHCBP1 RNF213 MT1M P4HA2 ANXA2 HS3ST1 FAM114A1 PIK3R1 PSMC3 EXOC1 ESCO2 FEN1 WBP2 PSMD8 RBX1 TSLP DYNC1I2 FBLN1 MAF CHRD RAC1 MGST3 FAM89A TMED4 ECM1 FOXM1 MPST FOXD1 OLFML2B RPL32 SLC20A1 HEXIM1 SLK MPHOSPH8 SF3B2 SEPHS1 PRKCSH AGO3 NDUFA12 GNB4 XPO1 RHEB SGMS2 STX10 RAD51AP1 P4HB CENPF BCAP31 DDT ISOC2 ADISSP PKM AP2A1 NME3 HNRNPD SRSF3 NOP16 EIF4A3 FOSB TIMP1 SESN3 CD151 NDN EIF4A1 S100A1 HNRNPH1 PSMA4 COX5A TMBIM6 HAUS1 SOX9 CDK12 TOPBP1 CKB ATP6AP2 GALK1 COX7A2 USP16 CDK6 LAMTOR2 ZFHX3 NDRG4 ERH CD24 DCK CAVIN1 RPL36 MGLL FKBP4 CA12 LMNA PARP1 TCP1 RAPH1 MGME1 FXYD6 PAFAH1B3 TMED9 DSG2 FOS CENPU WDR76 KLF4 HADHB PGLS PBX1 SSR4 FSCN1 TCEAL4 EAPP CCT7 SNRPC SPON2 CCN2 GPM6A ATL3 STX2 SLC25A1 MIF C3 COTL1 EGR1 NUF2 CNN3 PTPRD SLC3A2 SYNJ2 DNAJC9 RUFY3 JUN CERS6 EFEMP1 EIF3L BOD1L1 TMOD3 GADD45A ICMT CBX5 BTG2 TXNL4A PLXDC2 IL1R1 CHADL AKIRIN2 HSP90B1 ARPC5L ATP5F1E ARPP19 PLA2G2A SSPN OTUD4 MRPS16 IQGAP3 GPC1 AUTS2 TMEM259 TNXB ARL6IP1 ZNF385B ABL2 DDX5 RNF144B CCDC71L LASP1 NFKBIB RPS2 PLD3 ATP5MK DDR2 NCAPH2 PSMD2 TLCD4 ANAPC11 PTTG1IP NUDT5 TNFAIP2 ARL2 UBE2L3 PGRMC1 CD81 ARHGAP5 ACTR1A DDR1 C1orf21 PDPN IFI6 MXD3 MIDN FKBP10 NDUFB1 RPS10 MT1G TUBB4B TPRKB TNRC6A ANTXR1 SRGN ST6GAL1 TPPP3 CDC25B NUTF2 HNRNPU TXNRD1 RAB38 CDKN3 CCN1 MCM10 EEA1 CLNS1A MFAP2 SNORC MAFF PCNX4 FAM133B CCND2 SMG1 SELENOW FMNL2 COL1A2 DYNC1H1 TM9SF3 MAGOHB SETD2 ANAPC15 RPL23A ATOX1 KNL1 RNF181 TNS3 TPGS2 VAT1 ZNF91 MYO1B WNK1 SRPX2 MYBL1 GNAI2 FREM1 CDC45 DECR1 KIF14 CLEC3A DNAJC15 PLK1 GAS6 TMEM43 ZC3H12A MELK ITPRIPL2 CDC42 TCF25 MT-CYB GET3 VEGFC CD83 RECQL B3GNT5 RPAP2 SERBP1 PNRC2 SSNA1 DUSP1 DTL HMGCS1 AFF4 FGF2 NFE2L2 CDH11 RAB4A DUT EIF3E ARGLU1 DDIT4L EBNA1BP2 CKAP4 CLIC1 TMEM50A PHF19 EMC10 UAP1 INHBA AOPEP MDK ARPC4 PBXIP1 IVNS1ABP PPIB PALMD PNRC1 EHD1 PTPRF RPL37 PPP1R10 P3H1 TGIF1 JUND CENPE BAMBI UBE2N TLN1 TMA7 PLEKHH2 CHI3L2 DEPDC1 HNMT MCM3 YBX1 HMGA1 ING2 CSKMT SPC24 NF1 DDX21 AKR1C2 RPL24 MAP3K8 GTF3A NR1D1 RPL7 ARL4A TMEM54 IGFBP5 ARPC2 LRRC59 GLUL PSMD7 SLC39A10 AURKB NONO MIS18A DUSP5 PIK3R3 MAP1A CTCF GMNN PPIA PHIP TUBG1 SERPINE1 ATP5IF1 TYMS KIF20A SLC15A4 LIMA1 ESD PRELP VCL ITPKC PXMP2 CYTL1 RANGAP1 LRR1 ISG15 PDLIM7 CBX3 FIBP LTBP3 YIPF2 CHI3L1 SLC26A2 COL6A3 DOCK11 RNPEPL1 CKAP5 COX7C TPM1 ACAA1 RHOF ITGA6 MSN KCNMA1 ENOSF1 NIPA2 TUBA1C DBF4 SMARCA2 HJURP ERRFI1 ISG20 ARPC1A ANKRD12 PTTG1 ISLR SACK1D RAD51C NT5E ETS2 PPFIBP1 CEP152 GDI1 PDAP1 MXRA7 IFT25 CTSD CEMIP2 RB1 ARID5B CRLF1 FZD8 LMNB2 CITED4 ATP5PB ACAN TBL1XR1 MYO1C HMGB1 HSD3B7 PLEKHB1 SRP9 HNRNPAB THBD VWA1 CBX6 TCEAL8 PRKCA B4GALT4 TTK NDUFB10 AKAP9 KIF9 PIEZO1 LRRFIP1 RNF152 MRPL27 C1orf56 GYPC SLBP ATP5F1A MRPL34 ADAMTS1 EHD2 TUBB2A RPL10A WWP2 HMGB3 ATP5MG PTN AXL FNIP1 COL11A2 PTMS NUDT1 UQCR10 PLXNA3 PDZD11 NCAM1 SIK3 RAB8B TANC1 USP1 COQ2 RPL17 MYBL2 CHIC2 FRS2 METRN KLF5 DAP MT-ND3 VOPP1 MT-ND5 AMD1 MCM2 UTP3 HNRNPR MYH10 UBB NDUFAF3 AK6 PBRM1 FSTL1 CLCF1 MT-ND4L SERPINE2 SOD3 ZNF593 MLXIP VBP1 CCT5 BASP1 PODNL1 SNRPD3 NKX3-2 IARS1 ITGB1 CCDC107 GEM CCNB2 MRPL51 NOS2 SNRPD2 SULF1 RUNX1 CCND1 ARPC5 TMEM47 UBE2I BCL2A1 IKBIP PCLAF ENO1 UFD1 LAPTM4B RAB13 MAZ TPBG MSI2 CRAT TPR ZBTB20 APOD TOP1 NFIB TLE5 ATP5F1B MAP1B UBXN2A BNIP3 RPS12 FADS2 ITIH5 CDK4 RPS15A IMPDH2 OLFML2A LRP1 SMC2 CA3 MRPL37 ZNF292 MTUS1 OSBPL1A ZEB1 MAML2 TMEM163 PARPBP ITGB8 RIC8A C5AR2 RPS18 CWF19L2 MATN4 RPS6 LRMDA DST MORF4L2 RFTN2 RUBCNL RAB32 EGLN1 TMED10 ERC1 UBE2S COL9A3 PEA15 ICE2 PRP4K DPYSL2 SERTAD1 HSPD1 SLC44A1 MAP2K3 HOMER3 BIRC5 ID1 FXYD5 COPRS PTS CRTAP C1R ASAH1 GABARAPL2 NOVA1 HSPA6 ACKR3 RPL14 SOX11 AKR1B1 ACTB RPS27L CDK2AP1 CHEK1 SNRPB H1-1 TLE4 MTCH2 SMIM5 DDAH2 RER1 CDCA8 CBFB CIRBP RPL10 NAP1L4 GPRC5C DAG1 CD40 MEF2C NUDT2 SMYD2 SERPINA1 RHOA TTC3 RHOBTB3 DDIT3 PSIP1 ITPA PRG4 SUZ12 ILF3 CCDC85B PID1 C19orf33 CD47 CBR1 DNAJA4 FNBP4 SKA1 UBAC1 CHAD CHD4 YWHAZ LMNB1 BRD2 TRAF3IP2 CSGALNACT1 CHP1 CDCA5 ATP6V1B2 CA9 NT5DC2 SPHK1 FTL KIF2C IGFBP3 PRKAG2 ABLIM1 TRIP13 KDELR3 ORC6 EIF5 REL EIF4EBP1 OS9 SNRPD1 BCAP29 ACTN1 SPEN RPS26 BRCA2 BARD1 CYCS MTPN SPCS3 MPG CENPS FGFBP2 SLC7A5 TAF9 RSU1 SUMO2 NFKBIA GOLGB1 SYPL1 PSMA7 TWF2 MT1E UBE2C SGO1 DNAJB9 TFDP1 PCSK2 NIBAN2 CTSF MELTF NAGK BRIX1 CCDC34 CLTC OAZ1 TMEM200C FAM107B SLC25A6 PAICS SUN2 GCC2 RAPGEF5 CILP MYL6B TOMM40 SAT1 RPS28 TCF3 PMEPA1 GPATCH4 ANKRD36C LTBP2 NTRK2 CD44 MGAT5 MRPS34 RABL6 ERN1 RPS21 CHD2 CNPY3 CRISPLD1 MT-ND2 POC1A ZKSCAN1 HNRNPL PNISR NPEPPS LSM5 UBE2E3 DEK GPAA1 RNASEH2B MUC1 FADS1 CPAP AUP1 CARHSP1 TPM4 CXCL8 GOLGA2 TBCA BLOC1S1 KIF4A SMARCA1 COL27A1 SLC44A2 PPT1 ST3GAL4 SMOX ARL6IP4 BMP2 LRP5 NEK7 MCEE SEMA3A LOXL2 SLC66A2 RASA1 BBLN LUC7L3 YWHAH KLF6 RACGAP1 MYO10 ARF6 SH3BGRL PGRMC2 SMC5 H2AZ1 LTBP1 ARL6IP6 VAPA NARF OPTN THAP2 PSD3 PRRC2B RPS14 CNPY2 CKAP2L MCM5 SRFBP1 PAPSS2 BHLHE41 SPARC ELOC COL3A1 LMO4 JUNB RPL11 EIF4E HPRT1 SPTBN1 CD99 MT-ATP8 SKAP2 CDCA3 CD276 DIAPH3 IGF2R ITM2A CEBPB RRM2 ILF2 PSMG3 ANP32E PDXK CHD9 RPL13A WSB2 DCN SESN2 FBXW5 POLR1F RAMP1 GLRX5 PTPN12 NFAT5 SEMA3C CRIM1 VRK1 KMT5A GNAQ MT1H PRMT2 TBCB LDHB ITGA1 PRKDC PDGFC NAMPT USP12 ATP5PD CENPW PDGFRL ATRAID SOX4 SLC2A1 CDC42EP5 TMEM97 ITGBL1 NAA38 MYC PLK3 IRAK2 NR4A1 ACTL6A MYLK CKLF ANKRD9 EIF5A NFIA DPT THRAP3 UBXN4 RPL35 ECHS1 RBM39 ZNF367 HIVEP2 ITGAE PLXNB2 BCL2L12 MEAF6 RTN4 SNRNP70 PARVB RPS25 UFM1 TROAP ANKH ADD3 PTBP1 COPE APMAP HSPH1 PXK PCNA TMEM230 CITED2 TRIOBP ENC1 PPM1G HDAC2 UBFD1 MDH1 ABI2 CDH2 LMAN1 PRADC1 STMN1 MAFB MCRIP1 SLC39A14 SLC40A1 SLC7A2 XPC MYL9 NUCKS1 PBK SLC29A1 RPL38 LAMP1 HSPA9 ADAM15 ZWINT S100A4 RPLP1 PSENEN CD46 BDP1 TRIB1 RALA MAGOH ZRANB2 HACD3 TUT4 LRRC75A EXOC1L GADD45GIP1 MAST4 FAM120A GMDS ADPRHL1 ZEB2 HSP90AA1 LMO7 DBNL RPL41 DOK1 MARCKS MKI67 NTAN1 COMMD4 AGPAT5 ARL2BP CBR3 CST3 HIGD1A SIGMAR1 SYNE1 KMT2A CAPS NQO1 C1QTNF3 MARVELD1 ANK3 RIF1 TPM3 RAP1B ZNF385D MUC12 ENPP1 CD82 CERCAM REEP4 ITGB5 CLEC11A ARHGDIA GPBP1 RPS3 TIMM10 SNAPC1 LAG3 BUB1B EZR ASH1L CAVIN3 FOXP1 GOLIM4 S100A13 CHCHD3 CBX1 CDC20 PGAM2 ARPC1B IFI27L2 MARCKSL1 NR1D2 RPL39L CSE1L ETFB VDAC2 FLRT2 TEAD1 MGAT4B NIP7 SCRG1 CENPX PDE1A CDK16 TXNIP SAE1 KIF20B ALCAM PSMC5 BUB1 ATG3 CTSC FAT1 CDH13 TENT5A DNAJC1 EMP3 PITPNB ZNF207 CA5B DDX1 SDC4 MRPL52 PLAU PSMB2 AP2B1 JAM2 TTC1 FAM20C MTURN RSL24D1 RFC2 SPOCK1 HMGB2 SDC2 SPTLC3 CXCL2 RBM3 PRDX2 RPLP2 H3-3A RSRP1 NFE2L1 SERPING1 ATP1B1 COX7A2L PCBP2 BAD CALM1 BLVRA CKS1B ANXA1 UQCRQ PPP1CC CLIC4 RAD23B OGN RPL12 LOXL3 CFD HINT2 RABAC1 ACSL3 ATP5F1D TOMM7 ADAM12 YIF1B MAGED1 WSB1 ZNF106 ASF1B CD63 E2F1 MYL12A USP48 RBM17 CHMP4B PAK1 P3H4 HERPUD1 DIO2 JPT1 ATP5F1C FAM43A ELOB TIMM13 GOLGA3 GNB2 SLC38A1 IGBP1 CFH RPS13 SLC16A3 ABTB2 PTMA IRF2BP2 ITM2C ARLN CENPQ EIF3F PRDX1 RAB1B LBR IGFBP4 LRRCC1 PTGES3 MMP14 HRCT1 XYLT1 SMOC1 CTHRC1 CRTAC1 SPG7 TSC22D1 PPDPF PHACTR4 CASP8AP2 GSN SREK1 MON2 WNT5B GADD45B TXN ANP32A PPP1R14C GLRX COX20 ARID1B NAA10 C1QL1 AKR1A1 DCTN2 COL15A1 RANBP1 GABPB1 LMF2 ATP9A SPRY2 HSPA5 MAP4 PTGR1 CIB1 PGP MRPL17 CNIH4 NDUFA6 ANXA5 TIFA NDUFB4 NUCB1 CTNNBIP1 RBBP7 SMOC2 CDC42BPA SDC1 MFGE8 LAMA4 TEX30 ACAA2 SLC4A7 RETREG2 NDUFB3 PKN2 NDUFB11 IRS2 ANLN CLPP COL2A1 BTF3 PIMREG PHC2 NFKB2 NCAPD2 CCND3 SLC38A2 MGST1 KIFC1 COX6A1 ZFHX4 TOP2B PICALM NDUFS6 DCTPP1 H1-3 PNKD HMGN1 TAF1D DCTN3 ARL3 SERF2 EXOSC8 GDI2 DYNC2I2 CCDC59 PTRHD1 CRIP1 MXD1 NDUFAF4 NKTR NNMT STMP1 UROS ATP6V0B MIS18BP1 DIPK2A RPL18A KRT18 TK1 GOLGA4 MCTS1 H1-4 COX4I1 SQLE KDM2A SRSF11 MKLN1 KCNMB4 OXSR1 HNRNPC NFIC PLEKHJ1 RYBP CEBPD GLIS3 RPL3 IGFBP6 NDUFS5 PAX1 INSIG1 HELLS CD55 SLC25A39 MGP CYC1 CCM2 GSTM3 CLSPN KIF11 PPP1CA AEBP1 MFSD2A CCPG1 ARF4 TMEM256 GCH1 RALBP1 KIF5B ROCK1 CDCA7L CCN6 NFIX PRR11 SLC30A1 GALNT18 MYL12B MMP2 TSC22D4 ERLIN1 PXDN MANF KRT19 RRM1 EEF1A1 PRDX4 SLPI SSR2 NRIP1 SPC25 CDT1 ATP5MC2 PLEC LOXL1 ITGA5 ICAM1 ANXA6 GNB1 TPX2 PAPSS1 NIFK CUX1 ADRM1 MPC2 SNX6 LRPAP1 VIM MAP1LC3B LUM TNRC6B ACYP1 MZT2B C11orf96 RPL37A PFDN2 POLR2L FNDC3B CDKN2D MT1A SAP30 HBEGF CDCA4 SH3GLB1 PSMB3 COPZ2 CTSB TREM1 PTGS2 HMGA2 POLR2E ATP5MJ SQSTM1 SERPINA5 NCAPG2 ZFAND2A MZT2A MDFI DMAC1 S100A2 UTRN CSNK1G2 KDELR1 LGALS3 RPS4Y1 CFL1 CBLB PDK4 TRPV4 RCC2 RPS7 LSP1 CCT6A C1QTNF1 SDF4 UPP1 ATF3 TKT SKA2 PRRX1 ST13 DNAJB4 KIF2A IFITM3 A2M HADHA PLAC9 PHF3 RPL36A SSRP1 MRC2 JAK1 CAV2 CDK1 TNFAIP6 RPL29 PSME1 NR2F2 ST8SIA1 FKBP1A SYNE2 HAPLN1 RPL7A CAST UBE2Q2 MT-CO1 DR1 LY6E NUSAP1 HMBS CDC42SE1 VCAN CACYBP CD164 CAT IMMT COLGALT1 SUGT1 EZH2 CCDC124 ADGRG2 PCDH9 TMEM160 MND1 TP53I13 MRPL23 LSM2 PPP1R35 ADD1 ACTR2 OLA1 CARMIL1 CCDC14 RUVBL2 RPN1 AFF1 SND1 SMC4 SMC1A TMBIM1 POSTN SUPT5H B3GNT7 PGAM1 IGFBP7 CYB5R3 VDAC3 TMEM106C TIPARP COL6A2 FOSL1 RUVBL1 IER3 PAQR4 PRSS23 ANKRD28 RND3 DDX46 RPS27 FLOT1 CAPG PLAGL1 ITPR3 LIMCH1 CD59 OGA PSME2 PDLIM1 TNFAIP8 CAPZB DNAJA1 DHRS3 ARHGAP11A ARF5 SAMD4A PABPC1 PSMD14 RPL34 SAMD5 COL9A2 SCN1B ID2 POLR2G NBEAL1 KNSTRN USP34 CENPA NRN1 EIF3A POLD2 RNF7 PLIN3 ST3GAL1 LSM4 BRCA1 ACADVL SFN GPX3 ANG MTCH1 CCT3 RALY ELN UCP2 NUDT4 CGAS CTNNB1 FNDC1 NAP1L1 APLP2 EMILIN1 NSD2 CCSER2 CENPK CCDC90B TMEM141 MSRB3 CCAR1 TARS1 TMEM165 ZBTB38 CDV3 CD68 S100A3 TMEM59 TOP2A CALR TFPI2 GINS2 NUDT8 GJA1 CCDC18 HSPA8 PSMB6 BCL7C NFKBIZ RPL5 NRGN PLCD1 GSTP1 FAU FMOD KIF22 RPS17 SMARCA4 TUBB2B HMOX1 PGK1 RBM5 SDCBP TRIM56 ACTG1 ATRX CILP2 LGALS1 PHLDA1 SPTAN1 DSP PTPRE MLEC PPP1R3C BAZ1B A1BG COL4A2 VPS35 AP2S1 UPF3A TPT1 NDUFS4 TMSB10 UHRF2 HSP90AB1 PCMT1 UQCC2 NINJ1 F13A1 MZT1 APBB2 FBLN7 PDE4DIP TOB1 RPS19 CHORDC1 LENG8 TSPAN6 PDE4B CLEC3B SH3BGRL3 PMP22 VPS28 NDUFS2 MRPS11 MRTO4 ANAPC16 RAN SAMD1 MXD4 B2M ASPN PEBP1 BIRC3 PSMB7 WTAP ITGA11 SORBS2 EHD4 DCAF13 BANF1 ANGPTL5 PPP1R14B PJA2 ROCK2 COL12A1 PSMC3IP SNRPE BAALC MYL6 RPL23 ITPRID2 WDR43 AP3S1 SUPT16H DUSP14 MACF1 MACROH2A1 TCF19 CEP15 RCAN1 SUMO3 ASPM RPS29 CDC6 TECR LARP1 KDM5A RBBP4 COL5A1 NCOA7 PCOLCE2 CSF1 NDC80 BAG3 EIF1 EPS8 YWHAB HMMR PSMD9 HAT1 PTP4A2 POLR2J CDC27 PHTF2 PROS1 COX5B TALDO1 RTL8C TOMM20 TCF4 TUBA1B RAB11A MAP4K4 RIPK2 NSA2 PPIH BZW1 DNTTIP2 BSG LPP HNRNPA3 TUFM PARK7 ATAD2 CAV1 APOE ZWILCH BUB3 ARHGDIB ABHD12 CNN2 RPS24 NOP53 CAPZA1 RPL27 C5orf15 BRD8 SON MAPRE1 FHL1 CDK13 CCT8 COX8A CD109 GPX4 MXRA8 METRNL NDUFB5 UQCRB FDFT1 ZPR1 COX6B1 NUCB2 DBP ADIRF PDCD5 BLVRB NFKB1 TNFAIP3 ITGA10 GAPDH SCARB2 AGTRAP NDUFS8 MMP3 WDR83OS CENPN MAPK10 MAD2L2 MAT2A TNFRSF12A TAGLN CHST3 MRPL18 NDUFA2 DKK3 ASPH BIRC2 TRA2B ADH5 VGLL4 SH3BP2 FOXC2 TMPO TWIST1 IL18 ZBTB4 GTF2I SNX7 UBA52 SLC2A4RG KLF2 PMM1 EDF1 KIF15 RPS8 SPATS2L NCS1 GID8 ECI1 GPATCH8 HDGFL2 SH3GL1 ECRG4 ARPC3 NDUFA1 RHOC MYADM ANXA11 PKD1 AQP1 ANP32B CPEB4 IRF1 AKT1 CD70 CPOX SCIN H2AZ2 PPIC ZFP36L1 GPN3 CRIP2 COA3 HP1BP3 NRP2 RBM8A ELOVL1 FAM162A SLC25A3 CHMP5 CTNNAL1 CDCA2 ENO2 SAPCD2 P4HA1 SNTB2 ENG TOR1AIP2 KRT8 TGFBI COX7A1 HTRA1 RASSF1 RFC3 ZDHHC12 HSPB1 DLGAP5 BMP2K PSMB5 IL13RA1 MT1F TMEM123 DAZAP1 OSTC MNS1 SCARA3 HDLBP MCM4 SYNCRIP YY1 MYH9 C6orf62 PIM1 QSOX1 TNFRSF11B PSRC1 RALGAPA1 TACC1 DNAJB1 IRAK1 H3-3B LIF RPL22L1 SMS ANGPTL2 BTG1 RTN3 ADAMTS6 PDS5A HSPA4 RSBN1L PNN MSMO1 SURF4 RPL6 ZFR COBLL1 RAB1A RGCC TMEM14C TSPAN2 AHNAK MIA RPL28 SBDS MRPL41 HES1 TMSB4X SYNPO COMMD6 ALDH7A1 BMP1 RPS9 ZMYM2 S100A16 HSPG2 TSC22D3 ALYREF CNIH1 NMT2 SRSF5 PDIA6 LSM3 ID4 COL11A1 SYTL2 GNAS METTL9 N4BP2L2 QKI MCM6 NBL1 CLK1 FANCI SELENOH SERTAD4 PNO1 S100A11 BTG3 COL8A1 FTH1 CRYAB GTSE1 VEGFB BAZ1A COPS7A SCUBE1 HRAS HMG20B CALD1 EIF1B GPX7 SSX2IP RRAD ATP5ME PHB1 HMGN2 HK1 NENF CREBRF FAM111A RAB11FIP4 POP7 HINT1 LIG1 CLIC3 CHRM2 CDC42EP3 PDLIM5 UQCRH CCNA2 PTX3 ZFP36L2 SOX6 C3orf52 EIF4E2 MATN2 DPM2 KMT2C CTSZ SPTY2D1 AP2M1 APRT NDUFV1 DYNLL1 CENPM RPSA GSTO1 INTS6 FHL2 RSRC1 SLC14A1 DHFR H1-2 CDKN2B RPS23 RCN2 B3GAT3 ITGB3BP DNAJB6 XBP1 ATP2B4 RFC4 DIXDC1 SUSD6 RAB10 TRAK2 GPX8 CDO1 SRP14 FBN1 NFATC2 ZNF638 MCUR1 GBP2 EFEMP2 GUK1 PRC1 PHLDA2 RASAL2 CCL20 PHF14 CAB39L FRZB ACTN4 UBE2T ADI1 MAN2A1 TAX1BP3 NABP1 RPL21 AP1S1 VDAC1 PA2G4 CDC5L PLIN2 ID3 KRTCAP2 MCM7 DSE DDX39A GGCT FLNA MT-ND1 RPS11 ABI3BP CREB3L2 KLHL21 ENHO CENPH GFUS RHOB RELB TM9SF2 HDGF AHNAK2 ATP6V1H NME1 SLC12A2 NUCLEOLIN SFPQ NCAPD3 DUSP23 PIN1 SNX3 ULBP2 AHI1 PALLD BEX3 METAP2 AURKAIP1 STK25 KIAA1217 EIF4A2 COMP AIDA ANPEP FRMD4B YWHAE NEK2 PLS3 PRRC2C CALM2 SMC3 ASAP2 GLS SUSD5 ACTR3 DTYMK MEX3D XRCC5 ACOT13 TACC3 CYB5A UHRF1 TPM2 GPRC5A ADGRE5 CDKN2C MVB12A FDPS COL1A1 RACK1 MT-ND4 RNF130 TP53I3 RAB21 PDGFRA GSPT1 FAABTP C1GALT1 PFKL POGLUT3 SELENOP NSD3 KANSL1 SMTN RPL35A TSTD1 MGMT CCT4 EMP1 FAM168A S100B GNG11 ATP5MF CHD6 HSPE1 EIF2AK1 TMEM45A AURKA NDUFC1 RARRES2 PKMYT1 MBOAT2 SERPINH1 MAD2L1 AP1S2 IDH2 FKBP8 C12orf75 KPNB1 FNIP2 AHSA1 NDUFB6 SCCPDH THY1 RPP30 TRAPPC1 RPL13 FAM110C ITPRIP TM4SF1 CDK7 CPQ GRN CHEK2 MAGED2 BGN IDH3G TRIM44 RBM25 NDUFS7 G0S2 MTLN COMT CMC2 SF3B1 COXFA4 FAM89B MBD3 HOPX FOSL2 ITM2B EID1 ECT2 EEF2 CALM3 SPAG9 PDIA4 RRP15 PPP1R7 TNFRSF10B H2AX PSMD1 NCK2 LAMB2 TXNDC17 SRPK1 PLP2 GCLM LEPROT ESYT2 YEATS4 SOX5 UACA C3orf49 NRM CDKN1A GALNT3 ERLEC1 CKAP2 MBNL2 EPB41L2 FABP5 HNRNPF VPS29 UROD NBDY TMEM158 KIF23 CXXC5 CUTA CFL2 NBR1 DDX42 GGH VKORC1 SPINT2 ARL6IP5 EIF4B NR3C1 HSBP1 NICOL1 RPL22 GMPS RNMT HNRNPUL1 CHPF SEMA3E SPDL1 TBXT MT-CO2 PMP2 MDH2 CLU COL6A1 SRSF10 NHERF2
Column: mmc5.xlsx-Table_S3_NP_and_progenitors_mar-gene
Caption: mentioned previously. A total of 983 DEGs were found among the six NP subclusters (**Table S4**)  Table S4. Related to the 983 differentially expressed genes that identified the six nucleus pulposus subclusters, related to Figure 2

Paper: PMC10192848 (part 1 of 2)
